Paper: PMC9835385
Gene lists read by software from the paper's tables and supplementary files (Rummagene). Names were converted to human gene symbols, whatever the organism studied; row order is not kept.

Column: 13062_2023_357_MOESM1_ESM.docx-1-Upregulated_proteins
Caption: three samples of LGG-positive cells were collected for the microarray analysis of lncRNAs (Fig. **1**)  Additional file 1. Supplementary Figures and Tables
Genes (18): ALB ANXA1 CSTB DEFA3 GAPDH HBA2 HSP90AB1 HSPB1 KPLCE LDHA MYO1B PKP1 RAN RPS14 RPS16 RPS3 SERPINB12 UBA52

Column: 13062_2023_357_MOESM1_ESM.docx-1-Downregulated_proteins
Caption: three samples of LGG-positive cells were collected for the microarray analysis of lncRNAs (Fig. **1**)  Additional file 1. Supplementary Figures and Tables
Genes (12): ACTA1 ACTB GSN MATR3 MYH10 MYH14 MYH9 MYL6 MYO1D PTBP1 RPL23 RPS26
